Source: Rummagene, which extracts columns of genes from supplementary tables. Genes are given as human symbols even where the study used another organism, and not in the table's order.

Genes (17): GRM1, TACR1, CHRNB2, NR3C1, PTGS2, AKR1B1, OPRM1, CHRM1, PTGS1, OPRK1, NR1H4, CD4, SCN10A, CNR1, OPRD1, JUN, CHRM3
Column: srep09463.pdf-1-NFKB2

Genes (121): PLCB2, TLR2, PLCG1, MAPK1, IL10, CTLA4, C5, CNR2, CXCL12, CASR, ADCY1, CCR3, CCL20, PIK3R5, MMP1, CD14, TSHR, CCR4, PRKCQ, MAP2K1, AGTR2, IL15, HSPA1A, OPRK1, PLCB3, ADCY2, ADCY5, PDPK1, GCGR, KNG1, TLR4, CCL5, RAF1, CD40, RELA, CCL3, ADCY7, NFKBIA, IL4, CHRM2, VEGFA, JUN, GRK2, SSTR2, IL1A, PLCB1, CD80, CCL21, C5AR1, CCL2, IL1R1, P2RY12, IL1B, MMP13, ADRB3, PIK3CA, CD86, STAT3, GLP1R, HTR4, HIF1A, CD4, UBA52, POMC, GNG2, PIK3R6, SRC, GNA13, GNB1, REL, PIK3CD, IFNG, PIK3R1, ADRB2, HTR1A, CCR7, TNFAIP3, TNFRSF1A, PTK2B, TLR9, CNR1, IL3, ADCY4, GRB2, AKT1, NFKB1, CXCL8, CXCL1, OPRL1, JAK2, CCR5, MMP9, OPRD1, CALCR, PTGIR, IL6, FSHR, OPRM1, HSPA8, CXCL5, GNAT2, FCGR3A, PIK3CG, CXCL6, AGT, CHRM4, SSTR3, CD28, SST, TNF, GNAI1, CHUK, PRKCD, ADRB1, TRAF6, GNAI2, CSF1, NELFCD, ICAM1, NFKB2, IKBKB
Column: srep09463-s3.xls-Table_S3-Table_S3_Topological_feature_values_of_major_hubs
Caption: Supplementary InformationTable S3

Genes (206): IL4, ACP5, ATP6V1E1, ATP6V1G1, TLR2, CTSK, IL15, TNFSF13, CD244, BTLA, PTGS2, ACAT1, ATP6V1H, ALPG, PTGS1, DHODH, ATP6V1D, TEK, IL2, C1QB, KCNQ2, SPP1, ESR1, ALOX5, MMP12, MMP7, ICAM1, CHRNA3, CD19, CLCNKA, ATP6V0D1, CCL20, ATP6V1A, IL18, ANGPT1, TNFRSF11A, C1QC, LTA, PDCD1, ATP6V0A1, PLAU, FCGR2B, IL1B, C1QA, PRKCQ, ATP6V1B1, CCL21, CXCL8, IL11, CHUK, HLA-DQB1, TAP2, CXCL5, TLR4, JUN, FCGR2C, IKBKB, IL4R, SLC11A1, SH2D2A, MICA, ATP6V0B, CDK6, MIF, ASIC1, IL1R1, HLA-DOA, HPRT1, TCIRG1, CSF2, PLA2G2A, IL3, FCGR2A, HDC, FLT1, PRKCH, ATP6V1E2, ITGAV, TNFAIP3, IL1A, CCL26, CCL3L3, MMP3, CCL3, ATP6V1F, TGFB3, ATP6AP1, MTHFR, CTSL, CD86, IRF5, MMP2, TIMELESS, CCBE1, DHFR, CCR5, ATP6V0E2, SALL3, MMP13, C5, IL23A, C1S, HLA-DMB, PPARG, CCL2, PARP1, STAT4, HLA-DQA2, ATP6V1B2, ATP6V0C, CYP11B2, TGFB1, VEGFB, KCNQ3, HLA-DOB, FCGR3B, PRRC2A, A2M, SAA1, ITGB2, CTLA4, ITPA, PTPN22, TGFB2, VDR, SLC19A1, ATP6V0E1, KIR2DS2, ATP6V0A2, IFNG, FCRL3, TNF, CCL5, CSF1, PDPK1, PLA2G1B, MICB, HARS1, ITGAL, TRB, ATP6V1G3, NFKB2, MMP1, ATP6V1C1, CD80, PGF, OLIG3, HAL, PLA2G4A, SCN4A, PTGIS, NOS2, SLC22A4, CYP17A1, AMPD1, TLR7, TNFRSF1B, PRDX5, NAT2, IL17A, CXCL12, CCL3L1, HLA-DQA1, HLA-DRB4, ATP6V1G2, LTB, UGT1A9, ATP6V0A4, IL6, BLK, FCGR3A, TNFSF13B, C1R, PADI4, CXCL1, TRAF5, SLC38A3, CIITA, CD28, CD40, HLA-DPA1, FOS, PTK2B, REL, IL10, TNFRSF1A, NFKBIL1, HLA-DRB3, VEGFA, TRAF1, TNFSF11, HLA-DMA, CXCL6, TLR9, RXRA, HLA-DRB5, MMP9, EXOC4, SLC7A11, FCGR1A, GSTA2, ATIC, HLA-DRA, HLA-DPB1, IL1RN, AHR
Column: srep09463-s6.xls-Known_RA-related_targets-Table_S6_Known_RA-related_targets
Caption: Supplementary InformationTable S6

Genes (470): SRC, SLC25A4, ATP5F1B, PDCD1, THRA, ABCC5, DHFR, C1QA, JAK2, HRH3, HLA-DPA1, MAP3K7, DRD1, CDK4, FKBP4, PLA2G1B, AGTR2, PDYN, TLR4, ABCG2, GNAO1, MDM2, GNA11, PIK3R1, IL2RA, CCL16, P2RY12, RBP1, CPT1A, NPBWR2, ACAT1, PIK3CD, GNG2, NPB, IL4, CNR1, HTR1A, CCR9, PRKCH, ATP6AP1, CYP3A5, IL7, ADCY7, RCVRN, TOP2A, ADCY6, RXRG, GHRH, CSF2, CXCL8, GNAI1, CRHR1, CXCL5, DRD3, DRD2, ICAM1, PLA2G2A, CCR1, GHRHR, TGFB1, NR3C2, MYD88, ADRB3, GNA13, MYC, ADCY8, PDPK1, CCL25, ADORA3, CCR5, IL1B, FOS, STAT1, IRAK1, OPRL1, BLK, ADM, TLR2, HIF1A, TAP1, MAP3K1, HNF4G, RARB, ADA, MAPK3, CDK6, FCGR1A, PIK3R6, HTR1E, HSPA1A, LYN, SOAT1, MMP7, RIPK1, TRAF1, PCSK2, GCGR, CD83, GNA15, PLA2G4A, CXCR6, SMAD2, CALCR, TP53, UBA52, GNA12, CD8A, NCOR2, IL7R, JUN, MAP3K14, PTPN11, TAP2, ADCY5, SLC15A2, AGT, CXCR1, IL3, ADCY4, VIPR1, TNFRSF1B, CD14, AKR1B1, ADRA2A, RXRA, IL17A, ITGAV, NPBWR1, ITGB2, ESR1, RARA, APLNR, TSHR, PIK3CA, CNR2, CCL28, BAG1, CSK, DUT, PF4, JAK1, GNAT1, TNFAIP3, PIK3CG, AVPR2, C1QC, GNAZ, CD86, CHRM4, ATP6V1F, HSPA8, CCL21, PRKCD, GRK2, YWHAZ, CCL3, OPRM1, CYP24A1, CHRM2, CXCL16, CXCL6, ESR2, MMP9, CCL19, CCR7, CACNA1B, CCR2, CALCA, PTGS2, ECI2, NCOA2, NR5A1, BCL2, CHRM3, FLT1, GNAI2, NCOR1, CD58, CYP1B1, C5, CCL5, PLCG1, GNGT1, PPARG, PLCB3, HSP90AA1, LTA, KAT2B, MAP2K1, GIPR, TLR9, MMP13, ACP1, STAT5B, CCR6, HRH2, TNFSF11, ARRB2, HLA-DRB5, C5AR1, HCK, DNMT1, CXCR4, PTH, HTR7, MED1, ALOX5, IL10, PPBP, MMP1, PPP2CB, NR1I3, HRAS, IL5, CRH, CCR8, NR1H4, AGTR1, CHRM1, HDAC4, CXCL2, CD28, IL1RN, ZAP70, CD19, CYP17A1, STAT3, CDK7, FSHB, MMP2, AHR, CXCL11, KCNQ3, EP300, IGF1R, PARP1, DMPK, SSTR4, NFKB1, PLD2, NCOA3, TNF, CD4, NCOA1, ATP5F1A, PRKCQ, REL, NR3C1, TUBB2B, S100P, FCGR2B, PNOC, IFNG, ADCY3, GCG, CD38, SHC1, HLA-DPB1, IL1A, POMC, CHUK, GPER1, RB1, HDC, GNAI3, ALDH1A1, CHRNB2, P2RY14, EDNRA, CD80, PGF, IL6ST, P2RY13, CTSK, FAS, CXCR2, PTGIR, NELFCD, C1R, ADCY10, PPARA, ADCY1, CASR, PLCB2, CXCL10, HDAC2, CD3D, TLR7, CCR4, SLC6A3, FYN, FPR1, PGR, SSTR5, HLA-B, HTR4, NFKB2, MMP12, ADCY9, FSHR, PPP5C, ITGAL, CXCL12, SSTR3, CD44, SLC10A1, ITPA, CXCL9, HTR1B, CTLA4, HTR1F, BDKRB1, VDR, SLCO1A2, OPRD1, IRF5, AMPD1, PTHLH, IL9, IL15, POU5F1, CCL27, ERBB2, ARHGEF12, P4HB, ITGA4, GRB2, ARRB1, A2M, TRAF5, LCK, FCGR3A, IL4R, IL2, DRD5, SSTR2, CD68, MTNR1A, RAC1, TUBA1B, ACVR1, TRAF6, AKT1, KCNQ2, APLN, SST, CHRM5, CANX, NR1H2, MAPK1, PTPN22, CGA, OPRK1, HPRT1, ADCY2, NMT2, CCND1, ITGAX, NPW, NR1H3, RAF1, P2RY4, ITGB1, LY96, RELA, PRDX5, ABCC1, IRAK2, IL6, CXCR3, NFKBIA, CXCL3, RPS6KA1, CD40, IL1R1, TAAR1, DGUOK, PIK3R5, CIITA, PIK3R3, KAT5, CTNNB1, ATP6V1B2, HDAC3, ADRA2B, GNB1, ACSL4, ADRB1, HLA-DQA2, STAT5A, C1QB, CCR3, FGB, IKBKB, NRIP1, IL11, PPP2CA, RNGTT, ANGPT1, ARF1, HDAC1, IL18, CXCL1, RAN, C1S, CREBBP, IFNGR2, LHCGR, PLCB1, RPS6KA5, LCP2, PENK, CDK8, TUBA1A, SP1, TNFSF13, AVP, LHB, CDK2, HTR5A, GSTA2, HTR1D, PTGS1, GRK3, ACKR3, LTB, ACP5, YWHAH, CCR10, TNFRSF1A, BDKRB2, ADORA2A, IL13, TBXA2R, ALDH1A2, ARHGEF1, CCL20, ITGAM, IKBKE, HLA-DRB4, GNAT2, GSN, EGFR, CASP3, NCOA6, TEK, PRMT1, TGFB2, SSTR1, ESRRA, PAK2, ADRB2, AR, PTK2B, ADORA1, CCL2, CSF1, PIM1, RXRB, GLP1R, IKBKG, CRABP2, CD69, DRD4, CALM1, VEGFA, KNG1, PTPN6, HRH4, ABCB1
Column: srep09463-s2.xls-Table_S2-Table_S2_Interaction_information_of_hub_nodes_in_the_network_of_putative_targets_of_WTD_and_known_RA-related_targets
Caption: Supplementary InformationTable S2

Genes (477): ADCY9, ALDH5A1, TNFAIP3, MTNR1A, SCN5A, CXCL3, ATP6V1F, IFNG, CYP2J2, EDNRA, ITGB1, HCK, GNAI1, ATP6V0B, FSHB, KAT2B, VEGFB, CHUK, MMP13, IL3, IL10, PCSK2, HSP90AA1, SOAT1, IL11, CDK6, FPR1, ADM, ADCY6, PRMT1, GRK2, UBA52, OPRD1, PGF, PTGS2, TNFSF13, CXCL5, HDAC4, IL2, IKBKB, HSPA1A, CD58, PLA2G1B, C5, MYC, GNB1, IL1R1, CD19, CXCL1, PTHLH, CD69, GNAO1, CHRM3, NR1H2, DRD3, GNA13, IGF1R, RELA, CXCL11, MAP3K7, TTK, JAK1, ACTR3, ARF1, ADRB3, HLA-DPA1, CSF2, CD38, LCP2, GZMB, OPRK1, GNAT3, PENK, GCG, BAG1, GNAT2, CXCR2, HTR5A, CXCR3, GCGR, HLA-DPB1, GNAT1, PGR, NR3C2, C5AR1, CREBBP, CXCL6, AGTR1, CHRM4, BLK, CTNNB1, PIK3R6, C1QC, ACSL4, FGB, RXRA, VDR, AGTR2, IL1RN, GRB2, TUBB2B, FCGR1A, FSHR, ERBB2, PARP1, PPP5C, DRD4, NELFCD, GNAI3, AVP, CNR2, ESR1, GNA12, CCR7, PAK2, GPER1, MTHFR, CD4, SSTR2, VEGFA, EGFR, LTA, POMC, IRAK2, TAP1, PPP2CA, THRA, ESRRA, MMP2, FLT1, ALOX5, AGT, TBXA2R, RNGTT, CASR, RAC1, YWHAH, CCR3, HDAC3, RAN, P4HB, TLR7, PTPN22, ADRB2, GLP1R, P2RY13, ATP6V1B2, CALM1, KCNQ3, MAPK3, MMP7, MIF, TGFB2, MAP3K1, GNA11, PIK3CD, ABCC1, CD83, CD80, OPRM1, CCR8, FCGR2B, C1S, P2RY12, TRAF1, APLN, ADRA2C, CYP3A5, CDK2, GNAI2, CDK4, HTR4, CYP1B1, TUBA1B, CD40, TUBA1A, ACP1, ARHGEF1, PTK2B, MAP2K1, PIK3R3, ADCY7, ITGB2, AKR1B1, IL18, GSTA2, PTGS1, SLCO1A2, HTR7, CGA, IRF5, SLC6A3, IFNGR2, JAK2, CANX, HIF1A, C1QB, ATP6AP1, CCL3, A2M, CTLA4, ARRB1, PRKCH, PTGIR, DNMT1, YWHAZ, ACKR3, CDK8, SST, LTB, LYN, PLA2G4A, CCR2, NCOA2, CCND1, MMP1, TSHR, TNFSF11, ITPA, S100A2, REL, HLA-DRB4, ADCY5, IL9, ITGAL, IL6ST, NCOA3, RCVRN, CCL19, VAV1, IL4R, ITGAV, ARRB2, PLCG1, TRAF6, CCR10, RB1, ITGA4, IL6, PTPN6, GIPR, PLCB3, ADCY10, DUT, TNFRSF1A, NR1I3, AHR, HDC, IL15, IL17A, HDAC1, SRC, CDK7, TLR2, RAF1, TGFB3, PRDX5, PTPN11, RIPK1, CCL21, IL7, HDAC2, LY96, HSPA8, GNGT1, NR1H3, CD8A, RPS6KA5, NFKBIA, CD28, CRABP2, PNOC, ATIC, MAP3K14, SLCO3A1, HRH2, DRD2, TLR9, RXRB, FCGR3A, IL5, FOS, APLNR, ZAP70, CALCR, ADRB1, P2RY14, CPT1A, CD14, PF4, GNG2, TNF, DRD1, SHC1, CD3D, PLCB1, GSN, LHCGR, STAT5B, TOP2A, HLA-DQA2, LHB, NCOA6, NRIP1, HLA-B, ANGPT1, PPP2CB, STAT5A, CCL20, MMP9, TAP2, NFKB1, CCL25, TTPA, ATP6V1H, FKBP4, PRKCD, ITGAX, IL2RA, EP300, SCN1A, SLC19A1, CTSK, ITGAM, CSF1, AKT1, PLAU, TGFB1, CCL28, CRHR1, ADORA2A, NPBWR1, LCK, CCL2, IL4, NFKB2, SSTR1, PIK3R5, PIK3CA, RARA, FAS, IKBKE, BCL2, TOP2B, CXCL12, GPR55, GNA15, RXRG, CALCA, ADCY1, NPBWR2, HRAS, RPS6KA1, SYT1, NPB, ARHGEF12, VIPR1, PDPK1, RBP1, PLCB2, SPP1, ADCY8, CCR4, HRH4, FYN, CCR5, PIM1, STAT3, ESR2, MYD88, IL1B, CD86, PPARG, ACAT1, CXCL16, IRAK1, SLC15A2, SSTR5, BDKRB1, GRK3, ICAM1, CCL16, IL1A, CXCL10, HRH3, ADCY3, PLA2G2A, CRH, ABCB1, CNR1, ABCC5, PTH, BDKRB2, TLR4, COX5B, STAT1, PPARA, PDCD1, NCOR1, ATP5F1B, TP53, CCR6, PIK3R1, PPBP, IL13, TUBB1, TNFRSF1B, KCNQ2, ALPG, CXCR1, GHRH, NPW, NCOR2, HLA-DRB5, PLD2, ADCY2, RARB, PRKCQ, TAAR1, CCL27, CXCL2, OPRL1, ADCY4, CCR9, GNAZ, MAPK1, PDYN, ACP5, NCOA1, CXCR4, HPRT1, NR5A1, CCR1, ATP5F1A, MED1, IL7R, CHRM5, ABCG2, POU5F1, NR3C1, CXCL9, ADA, TRAF5, SMAD2, IKBKG, AVPR2, PIK3CG, HLA-DRB3, PSMD1, DRD5, GHRHR, SP1, CHRM2, CHRM1, CXCL8, SSTR4, SLC25A4, JUN, CD44, SSTR3, P2RY4, HNF4G, CASP3, CCL5, TEK, MDM2, CD68, CSK, CXCR6, LYZ, DMPK, KNG1, NR1H4, C1R, AR, NMT2, KAT5
Column: srep09463-s2.xls-Table_S2-Unnamed_1
Caption: Supplementary InformationTable S2

Genes (1294): HIF1A, SERPINB2, ESRRG, SCNN1G, PHYH, NTRK1, HBB, UPP1, YARS1, GLP1R, LIG3, IL1B, CRP, MAPK14, CYP3A5, SI, GLA, CHRNB4, PDE4D, AMHR2, ITGB1, MYH11, HTR2B, TLR2, FABP3, ELN, ECE1, RIDA, NISCH, CANT1, CEACAM1, RHOB, F2R, ALDH5A1, SCTR, DUT, IL3, TRIM13, SRC, CYP51A1, GPHN, GCGR, MIP, BDKRB2, DBI, HAO1, PSMD1, CEL, HRH3, PPP2R5C, METAP1, NCOA5, KCNA4, CD80, ODC1, PLA2G7, RBP3, SCN4B, INSR, PRKACA, GPX2, DRD1, IGF2R, GSK3B, SNX3, DCPS, F11, SMO, OXTR, ABCC5, PRNP, CHD1, HDAC8, SSTR1, CACNB2, BRAF, BPNT1, PARP1, ARAF, PLEKHA1, QPCT, ATIC, QDPR, MT-ND2, TNFSF11, PPARD, DDX39B, BCHE, AMY2A, C1QB, CS, GHRHR, CACNA1C, GNG2, MR1, PDXK, KCNH2, PDE11A, EFNB2, LHCGR, JAK2, SEC14L4, PIK3CA, DPP6, CNR2, SSTR2, ADRA2C, CRYZ, F2, PTS, KIF5B, REN, RAP1GAP, S100A12, LCMT1, CD33, TRAPPC3, NFE2L1, ARL5B, CREB1, AOX1, TUBA1B, FDX1, MDP1, CD59, ANPEP, TRAPPC5, PPP2CB, MTHFR, PRSS3, GET3, PIN1, MMP12, SLC6A1, ABCB1, MAOB, SCN5A, ALDH3A2, DLG4, HSD17B8, TRPV1, COX7A1, COX6C, OTC, AANAT, NRP1, CTNNA1, ACACA, RPL10L, NEK2, TGM1, UQCRFS1, CD86, GABRB3, RPL11, ARPC2, VKORC1, GSTA2, TNF, RAB11A, MDH1, MTTP, RHEB, SCN9A, TAP1, PIK3CD, CAPNS1, PDE4A, CYP3A4, GLRB, CNR1, TP53, CLPS, SSTR5, SCN10A, PDE4C, AQP4, SRM, NPR1, PPIH, HSPA5, GSTK1, PPP3R2, AVPR2, DHRS11, NCAN, PDE3B, CHRNA2, VTN, PTGER2, ACP5, CKMT2, GLO1, AMBP, ATP6V1C1, GLDC, SLC25A20, SLC6A5, SMPD1, ADI1, CD3D, SLCO3A1, GYG1, CKB, HMGB1, NAT2, TREM1, GRIA4, TSHR, NAT1, PIK3R3, PLPBP, HNMT, FCGR2B, HDAC1, CDK6, PLAU, BHMT, RAB9A, CHRM2, ACY3, B3GAT1, SLC16A8, REG1A, CPQ, MYO1D, CACNA1F, ATP5F1B, HTR4, HMGCL, COX8A, SLC12A4, HRAS, CLK1, ITPKA, SIRT3, APRT, PTPN1, FABP6, RDH11, HLA-DQA2, LTF, RARA, UQCRC1, KYAT3, PDXDC1, NT5E, F9, CLCNKA, PROS1, RNASE2, CPT1A, SIGLEC7, PITPNA, KAT2B, NARS2, ECI2, ALAD, TACR1, RAN, IKBKB, IL5, SLC15A2, KCNJ5, TUFM, ENO2, CTSV, KIT, GNAI1, GRIA1, CYP2A6, DRD3, SERPIND1, BMP2, TNNC2, PTPN4, PRKCI, HAGH, UBA1, PDE8A, APOM, ADH4, PAM, NCOA1, HBG1, IFNAR1, CTH, SIRT5, SERPINA1, CLK3, SDSL, CSF3R, SST, MAPK10, RDH14, BPI, GLYAT, TFPI, SCNN1B, FASN, ASIC1, SULT2A1, CD52, SYK, HSPA1A, SELE, DDAH2, VAMP2, AADAT, ACVR1, OPN4, DAO, IRAK4, PLA2G10, AGTR1, CACNA2D1, SLC4A10, RXRA, IGF1, AKR1C3, RALA, NOS2, GSTA1, LARS1, RPL19, BCL2, CCL20, SUMF2, GSN, FTL, PPP2CA, CDK5, PTPRE, SERPINA6, ADCY2, SV2A, ELANE, ECI1, CTSS, CHRNA3, KRAS, HPGDS, VAMP1, CDK1, SEC14L2, GSPT1, ARF6, TPK1, PLIN3, FCGR2A, PIK3C3, B4GALT2, TUBA1A, PDPK1, LTA4H, PTGIR, MTNR1B, FYN, PPARA, PCBD1, OXT, MMP11, COMT, CYP3A43, PCSK1, GRK3, RAMP2, SGPL1, KCNN2, SLC16A6, FGFR2, NID1, CACNA1H, YES1, CFTR, APCS, TYMS, FECH, CD46, KDM5D, SMAD2, ST14, KCNMA1, PKIA, APOA2, IFNB1, SLC10A1, GDI1, PIPOX, CACNA1G, FXYD2, HSD17B2, PROC, KARS1, KYNU, PFN2, TTR, BTK, SLC16A2, DGKG, CACNA1I, CAMK2G, MMP26, CSK, TGFB1, NFKB1, DNMT1, ABL1, F3, AKR1D1, ALAS2, COX6B1, CSF2RA, GSTO2, HCN2, CTSD, DNASE1, ADORA1, COX5B, HIBCH, NAE1, P4HB, C1QA, LYN, LPL, YARS2, SLC22A7, PF4, PCK1, PGK1, HSD17B7, TRAPPC6A, ESR2, VDR, CYP11B2, PVR, HSPG2, FABP4, SULT2B1, DCN, ABCC3, SLC6A2, THBS1, FGB, EPN1, PFKFB4, GLP2R, SLC22A5, AOC1, CYP1A2, CCKAR, CYP2R1, PGF, MAPK9, CYTH2, PAEP, RXRG, PCSK2, ARPC5, SLC6A9, RAMP3, CALCR, SOAT2, MAPK8, GNMT, NTRK2, SLC22A8, LDHAL6B, EGFR, ATOX1, OPRM1, FKBP4, CHUK, CTSL, TRAPPC6B, THRA, DUSP6, CDK8, DHRS4, CACNA1B, CACNA1S, GNPDA1, HMOX2, COX4I1, ABAT, NR1I3, PROZ, FGF1, F7, GRM8, CTRB1, ADRA1A, KCNJ8, GPT, RETN, HLCS, SERPINB3, BAG1, FARS2, PNLIPRP2, KCNN3, CYTH3, GCH1, CANX, PNPO, KLK1, MMP1, NCOA2, NFKB2, EGLN3, SMPD3, MED1, PIK3CG, UBB, CELA1, PYGM, ACE, GRIN1, SYTL4, PIK3R1, CBS, ABCA1, MASP2, NR1I2, FDPS, MGST2, AKR1B1, SFTPD, SHMT1, SEC14L3, GGCX, TRAPPC1, SULT1A1, AGTR2, CACNA1D, EDNRA, CASP7, LSM6, CYP3A7, TDO2, GATB, APOE, FURIN, UGT2B17, CPT2, SYT1, TOP2A, KCNA1, HSP90AB1, ATP6V1B2, RAE1, NRIP1, TRAPPC2, MSMO1, ABCC1, SERPINA7, CAMK2B, ATP7A, CTSF, CFD, SCNN1A, PDK4, PRSS2, TLR9, ADA, CTNNB1, ITGAL, NR1H4, GCK, NPY, HSD17B4, GRB2, PPT1, HEXB, GART, PTGER1, FFAR1, PRTN3, NMT1, SLC25A4, PLA2G1B, ATP1A1, RBP1, CROT, RLBP1, PDE6H, TUBB1, CYP2B6, GABBR2, SRPK2, CD2, NEU1, RNGTT, THBD, AKR1C2, SLC4A4, KCNH7, COPG1, KCND3, AGXT2, NCR1, SQLE, GLRA2, CHRND, MDH2, DDC, HGS, ZAP70, IL6R, FGFR3, GM2A, MSRB1, SLC2A1, NR1H3, ACSL1, MOCOS, PFN1, AKR1C1, CGA, PNP, MMP9, ALPL, DOT1L, HARS1, GUCA1A, NDUFB3, ABL2, KCNQ1, NR1H2, ALB, GABRR1, RXRB, GPX7, DGKD, ADH1A, BCAT2, ACO2, GRIK1, LALBA, TLR4, ALOX5, GNGT1, HMGCS1, ACACB, PSMB2, HCK, DGUOK, GGACT, LMAN1, IFNGR2, ALOX15, GGPS1, PPP3CA, S100A6, GRM2, MTOR, PANX1, ITK, RAC1, WAS, FKBP3, UNG, COX5A, FCGR3B, PSMB3, FGF9, ADCYAP1, CMA1, F5, RTN4R, SLCO2A1, GALE, SLC7A2, HSD3B2, CYP19A1, PMS2, MYH7, SLC12A5, PDE9A, MTHFD1, FABP7, DGKA, IMPDH1, PDGFRB, ME1, PPP1CA, DCXR, PTGER3, DPP4, OGFOD2, SYN1, EDNRB, LYZ, SNAP25, TUBB2B, CDK7, KLK6, DHCR7, DAPP1, MVK, ACADS, ITGAV, NDUFB10, PPP3R1, GNAS, ACP1, IL12B, MAN2A1, PLG, SPTBN1, PDE3A, ADK, ALDH1L1, TNFRSF1B, CYP2J2, SLC4A8, RAMP1, NQO2, CP, NR0B1, CTSG, UQCRC2, ALKBH2, CHRM4, PPIF, ADAMTS5, P2RY2, SUOX, MMP14, CALY, PYGL, POLE4, CTLA4, GRM1, FGA, PLD2, DRD4, SLC15A1, GRIN3B, CDA, CRYBB2, TCN1, SYT2, PLCD1, TNFRSF1A, IDH3G, PPCDC, NSDHL, PLA2G2A, PNLIP, CDK4, RORA, PRDX2, ABCB11, UMPS, CDC25B, CD4, CUBN, ITGA4, SLC1A7, MME, ORM1, S100B, ERBB2, TAS1R2, MT-CO2, AVPR1B, ADRB2, LIPF, SOAT1, PRKCD, SLC22A6, RAB7A, NPR2, FKBP1B, CRABP2, CDH5, CXCR1, SLC18A2, HPN, MYL6B, NPR3, CASP1, ATP5F1C, GRM3, KCNN1, NOS1, AMY2B, MSRB2, SCNN1D, CCKBR, PTK2, SHBG, NAGS, CALR, VWF, IGFBP7, TGFBR1, DDX6, FGG, HIBADH, SLC6A3, ADAM33, EEA1, SDC2, VLDLR, CFL1, IGFBP3, ARSA, GLUL, FNTA, LCT, OPRK1, UQCR10, SLC51A, ADRA2A, ACTA1, F13A1, TPH1, GAA, BCAT1, HGF, IGF1R, OPRL1, SLCO1A2, VIM, VDAC3, TYRO3, IARS1, PEBP1, ALDH3A1, PDE6G, FHIT, ASIC2, ACAA1, CD209, CSF1R, PLAT, ADRB1, GSR, UQCR11, PTK2B, TUBD1, SNU13, GRK2, DYRK1A, PGD, OAS1, ATP7B, ABCA6, TAT, HTR2C, GFER, ALDH3B1, ALDH1A1, PDE2A, TH, CHRM1, HTR7, CPA1, COX7B, CHRM3, PKM, VCAN, TPMT, PSMD2, PLD1, FPR1, ITGB3, ITPR1, OXCT1, PROCR, SLC22A3, CRH, PDC, CREBBP, CA2, DUSP23, FADS1, MT-ND3, COX7C, AVPR1A, AKR1A1, CAMK4, CYP1A1, PON3, HDAC2, EGLN2, NR3C2, KCNJ3, HSD17B11, LCMT2, CYP1B1, RNASE4, SIGMAR1, SDHA, GLT6D1, DBH, TCN2, MET, POU5F1, AR, PRMT1, RAB5A, STS, LRP1, HPRT1, PREP, SERPINA5, SDHB, SLC25A32, MCFD2, ABCB8, ACTR3, M6PR, CHM, MGST1, ACAT1, TRAPPC4, PGGT1B, GABRA1, C1S, TTPA, KCND2, NPC1L1, AARS1, MBL2, PIM1, CAD, TOP2B, ISG20, APOH, RTCB, XRCC4, MAN1B1, S100A2, S100P, RHOA, PDE5A, AOC3, SLC7A8, SDHC, RET, SLC22A11, LTA, PPP2R2A, ADCY1, ABCG2, GRM4, ITGB4, ADRA2B, SOD1, FABP1, HRH2, RARG, CYP17A1, GPX1, AKT2, ALDH1A2, F10, CDC42, SEPSECS, C1R, SIGLEC1, SLC9A1, G6PD, ARF1, CTSH, HTR2A, FGFR1, PAFAH1B3, ME3, RBP5, RB1, POLA2, ABCA3, ADRB3, PTH1R, ACAD8, AHR, PRKAR1A, ARG1, LGALS3, PRDX5, MB, GZMB, MAPK1, LARS2, ATP2A1, LRP2, CDK9, DRD2, STMN4, SCN4A, ADCY5, MAP2, RAF1, AQP1, LAP3, SOD2, BPHL, UPP2, GNRHR, POLK, LGALS9, IRAK1, GP1BA, ACTR2, RABGGTA, GLRX, RDH5, LRAT, FCGR3A, ENOPH1, VCP, NUDT9, ABCC9, FGFR4, CAMK2A, RPS6KA1, DARS1, MDM2, RHO, ADSS1, MTNR1A, GABRB2, NDUFV2, ACP3, ITPA, CACNA1A, UQCRQ, PCYT1A, GDF5, THRB, PKLR, CAPN1, C8G, CA8, UBE2D2, SMARCA5, NDUFAB1, WARS2, GUK1, KLK7, RBP4, MIF, POLE2, PGAM2, CDIPT, PECR, KDR, ASGR2, GRIN2A, MYH14, EPX, PSPH, RPS6KA5, SLC44A2, EXTL2, CYP11B1, FNTB, GNB1, HDAC9, CSNK1G1, INS, NAGA, UAP1, HSD17B1, MMP15, HTR1A, BGLAP, GFPT2, TUBE1, EPOR, CPE, PAFAH1B1, ALDH7A1, APP, LCK, RPL26L1, NIT1, ETFDH, PTGFR, TSPO, GUSB, PGLYRP3, CDK16, DDR1, GSTA3, SCN1A, ACY1, ADRA1D, ACHE, GOT1, PLOD2, ATP5F1A, RAP2A, PLA2G2D, KCNQ2, FAH, GBA1, STK17B, GJA1, SLC8A1, COMP, TUB, GPT2, ALDH2, CSNK2A2, ASL, RRM2B, CYP11A1, HSPA8, TF, COXFA4L2, HDAC7, HRH4, GNAT1, CRABP1, F8, MERTK, SERPINE1, SLC44A1, HDAC3, EPHB2, PPARG, SLC25A18, PARS2, SERPINC1, LGALS1, CD55, RYR1, DMPK, BACE1, GAD2, CTSK, ACADSB, PARK7, SLC16A3, SLC35D1, MAP2K1, FAAH, INPP5B, HNF4A, PPA1, CYP2E1, CHRNB1, DHODH, MRTFA, GSTA4, SERPINB6, TST, MS4A1, PAPOLA, SCN2A, ACSL3, IL2RA, LDHA, CASR, ANXA3, KYAT1, AMPD1, NAMPT, GRIN2B, ACCS, KRT7, GHR, RARB, IL11RA, SLC12A3, CAMP, HDAC4, HMGCR, RBP2, PTGR1, MMP13, STAT5B, LCN2, HNF1A, RORB, RCVRN, MAOA, ESRRA, ADSS2, KCNJ6, RPL23, CA12, HSP90B1, CAST, ACSS2, JUN, CYC1, UGCG, ANXA1, FGF2, ADAM28, CHI3L1, PPP5C, PRDX6, IDE, YWHAE, CRAT, CLPP, ITGA2B, OPRD1, CES1, SETD7, PRSS1, CCT3, CXCR4, ANTXR2, SLC31A1, CTSB, FCER1A, NR5A1, PTGS2, PPP2R1A, VARS1, PLAUR, SDHD, ACOX1, MT-CO3, ADORA2A, A2M, RABGGTB, COL3A1, ADH6, DMC1, ESR1, ME2, PAPSS1, AZGP1, SULT1E1, ADRA1B, GRIA2, ATP5F1D, ACOT13, C1QC, KIF1A, CAT, S100A4, PAH, ISYNA1, RENBP, C5, ERI1, GAD1, ADH7, TAOK2, SELP, INPP1, AKT1, SKP1, AURKA, HSD11B1, NQO1, LY96, SCPEP1, CYCS, MTAP, GRM5, PON1, CYP27B1, CHRM5, HNF4G, SLC16A5, PTGS1, CCND1, SLC19A3, PCYT1B, ECH1, MGST3, NR3C1, CYP2C8, RRM2, TGM4, SLC25A29, KAT5, LSS, SLC6A4, ASS1, GRIN3A, LPA, GFRA1, PGR, TOP1, GAPDHS, POLA1, NARS1, PDE4B, ACSL4, GRIN2D, CYB5R3, CYP24A1
Column: srep09463-s1.xls-Herba_Ephedrae-Symbol
Caption: Supplementary InformationTable S1

Genes (542): OPRD1, PPARD, ATP1A1, RXRB, ADCY2, CHRNB4, TPH1, GLP1R, PAH, NSF, TGFB1, RPS6KA1, APP, POMC, F11, FCGR2A, SLC6A1, SOAT1, CHRM3, PDE4D, CTSG, HDAC2, NAT1, CASP7, VCP, SLCO3A1, ADRA1A, S100P, SLC15A2, GSTM1, ADRA1B, SULT2B1, HMOX2, PRKCD, UGT2B17, ADRA2A, P2RY12, HTR2A, CDK9, ITGA4, CTRB1, ESRRG, TUBA1B, KAT2B, CACNA1B, PIM1, PSMB2, CACNA1F, CD1D, HSD3B2, IL2, COX7B, HRH2, PLIN3, RTCB, PTGER3, MAPKAPK2, SLCO2A1, LPA, SLC51A, MGAM, GABRA2, COX7A1, FECH, BTK, NRIP1, OXT, CHRNG, ALDH5A1, MAPK10, CXCR4, DNMT1, IFNGR2, SUCLA2, MDM2, SLC6A4, PARP1, CAMK2B, HSPA1A, ITPR1, CCNA2, ACHE, NR3C1, GABRA5, NDUFB10, NFKB1, COX5A, HTR1A, PCSK2, MS4A1, PDE4B, HSPA5, ABCC8, ADCY1, HTR1F, PAM, SCN1A, PIK3CA, F8, PPP3R1, SI, CKS1B, RPS6KA5, NR3C2, MYH7, LHCGR, KYAT1, IFNG, OPRK1, CASR, CCL5, NTSR2, TUBB2B, GSTK1, GABRA1, AR, LYZ, TSHR, SMPD3, RARG, HTR1B, PTGR1, TUBA1A, NISCH, TOP2A, PRNP, PROC, SMARCA5, UGCG, DYRK1A, FYN, PPP2CB, ABCG2, F5, COX7C, MAOB, THRA, KIT, ATP5F1D, HCK, HTR2B, SLCO1A2, ARPC5, THRB, FXYD2, CPT2, ERBB2, ADRB1, ARF1, DGKG, QDPR, KAT5, IDO1, DUT, CAMK1D, PKIA, PSMD1, TAOK2, SYN1, GRM8, SSTR2, BAG1, NQO2, DPP4, HSP90AB1, SIAH1, PARK7, NR1H4, ESR1, MTNR1B, ITGB3, DBH, SMO, PIK3CD, HTR4, GNB1, GNAS, GRIA4, DRD4, NR1I2, ANPEP, AOC1, MTTP, F2, AKT1, CACNA1G, RARB, MAPK12, CACNA1I, MMP20, CD3E, CTNNB1, HRH4, TTPA, ADA, GSPT1, PPARG, ACTA1, IGFBP7, POLA2, MTOR, PIK3R3, PAFAH1B1, TNFRSF1A, KCNJ6, GBA1, COX6C, KLK1, ADRB3, ADAM28, MTNR1A, EPHX2, SKP1, PSMD2, MC2R, LGALS2, CHRM2, GRM4, PLD2, BCL2, GLO1, DRD2, NR1H3, CYB5R3, CHRM5, BCAT1, JUN, ADRB2, ABCB4, TBXA2R, SMAD2, PIK3R1, TAP1, TCN2, IDE, GSN, INSR, MMP13, CAMP, FABP3, KCND3, NGF, GZMB, RNGTT, GSTM2, TOP1, MMP7, RPL23, CTSD, DRD3, COX6B1, NCOA2, CDK8, ARPC2, S100A2, PROS1, CES1, PDHB, ABCC5, RAF1, HSPA8, CELA1, SLC18A2, IL1B, CASK, AKR1C2, CPT1A, LCK, ITGA2B, PLOD2, CYP1A1, SLC16A2, AKT2, GABRA3, PSMA4, FABP6, PRKCI, ALPL, WARS1, DDC, COX4I1, PPARA, SEC14L2, ADRA1D, MPO, AKR1D1, HIBCH, ACTR3, LDHA, PRKAA1, CHRND, GCGR, AKR1B1, ETFDH, IL2RG, ALDH2, VIM, KCNJ5, NFKB2, CACNA1A, CALCR, BACE1, KCNJ8, ARF6, ERN1, TACR1, PTPRB, RBP2, CCKAR, NMT2, HDAC3, SLC1A7, PIN1, PDE6H, MAPK9, OPRL1, NOS1, CACNA1H, B2M, C1R, SERPIND1, ATP5F1B, GNAI1, GRIK4, CCND1, MYO1D, KCNJ3, HLCS, ATP5F1C, GLYAT, HDAC6, CSK, RXRG, HTR7, PPP2R1A, PRKACA, CASP1, HDAC4, SRC, TOP2B, MAPK8, HSPG2, CD4, EPHA7, SOAT2, GRB2, CD3G, RCVRN, HTR2C, CALR, GRIA2, DAO, CHD1, CDK4, HMGB1, CXCR1, ALB, PTGIR, GRM2, PRMT1, GLRA3, DCN, OPRM1, SRD5A1, SQLE, GABRB2, GLRA2, HSP90B1, MED1, TUBA1C, CREB1, HTR6, IL2RA, EPX, KIF11, MAOA, KCNQ1, TNFRSF1B, CD1A, VDAC3, ACP1, RXRA, GRK2, HIF1A, SIRT3, HGS, CACNB4, CHM, DMPK, SPTBN1, RBP1, HLA-DQA2, KIF1A, FGF9, ABCC1, SLC8A1, SPR, SYT2, TUBB1, NR1H2, CEL, PPP3CA, CHRNE, FGB, S100A11, PPP2CA, OXTR, FSHR, MMP1, IGF1, CHRNB2, ACAA1, KCNN1, SLC6A2, STAT5B, GRID2, NR5A1, AGTR2, CHRNA4, CXCL10, CRABP2, CDK16, SCN10A, NR1I3, STK17B, MYH14, ESR2, HNF4G, WARS2, SGK1, PDE3B, ZAP70, GRM1, ADRA2C, EDNRA, IGF1R, FPR1, PIK3CG, CDK7, PPT1, SYT1, ACSL4, ABCB1, FGF4, FFAR1, MAPK1, HBB, NCOA1, F2R, PLA2G7, CD3D, FABP1, CHRFAM7A, GRIA1, GRK3, STMN4, CHRM1, FGA, CYP24A1, ACE, AHR, PGR, ITPA, RPS6KA4, FCGR2B, GABBR2, RAN, HTR3A, COX8A, ESRRA, CDK1, ADRA2B, GHRHR, GNG2, ANTXR2, PPP1CA, SIGMAR1, PRKCQ, MAPKAPK3, IFNGR1, PROZ, SULT2A1, DRD5, GP1BA, CACNB3, ATP5F1A, NR0B1, TRIM13, MCFD2, POU5F1, THBS1, F13A1, BHMT, SLC6A3, FGFR2, SSTR5, CCKBR, CREBBP, RORB, INPP1, GRIK2, EPN1, GRIA3, TTK, KDM5D, VAMP2, TP53, THBD, HDAC1, VDR, TAT, CRABP1, SCN5A, GRIK5, MMP19, PPP5C, F9, CNR1, GABRA4, SLC25A4, RORA, MT-CO2, AKR1C3, CANX, PDPK1, HTR1D, CNR2, COX5B, RBP4, B4GALT1, FKBP4, SERPINB6, P4HB, YES1, CHRNA2, HSD17B11, RARA, MMP11, MDH2, CA12, CD247, CHRM4
Column: srep09463-s1.xls-Radix_Aconiti-Symbol
Caption: Supplementary InformationTable S1

Paper: PMC4377576 (part 1 of 2)
